Paper: PMC12399428
Gene lists read by software from the paper's tables and supplementary files (Rummagene). Names were converted to human gene symbols, whatever the organism studied; row order is not kept.

Column: 41391_2024_918_MOESM1_ESM.docx-0-Gene_symbol
Genes (113): ABCC5 ACAP2 ADAMDEC1 ADCY10 ALDOC ALOX12B ALPP ARG1 ARHGAP11A ASF1B ASPM AURKB BIRC5 BLM BRCA2 C11orf16 CCNF CDC20 CDC6 CDCA8 CELSR3 CENPA CENPE CENPI CENPO CLSPN CYP27B1 DAPK1 DAXX DCT DDC DHRS2 DIAPH3 DNASE1L2 DNMT3B DOK1 E2F8 ELF5 ERCC6L ESM1 ESPL1 EZH2 FANCE FBXO31 GCG H2BC15 HNRNPC HPSE INCENP KALRN KIF14 KIF15 KIF20A KIF2C KIF4A KLHDC3 KRT83 LIMD1 MAD2L1 MAGEA11 MAP3K9 MATN3 MKI67 MMP24 MPHOSPH9 NCAPH NDRG4 NEIL3 NOP16 NUSAP1 OPN1SW P2RX5 PA2G4 PAX8 PKMYT1 PLIN1 PLK1 POLQ PSD PTPRU RAD54L RDH5 RPSA RRM2 SCN11A SLC12A5 SLC16A6 SLC26A1 SLC26A6 SPAG1 SPAG5 SPC25 SPP1 SPRR1B SPRR3 SRGAP3 STAG3 STX1A TACC3 TH TIMELESS TK1 TNK2 TOP2A TRIM58 TRIP13 UBE2C UBE2S UPK2 XRCC2 ZBBX ZMYND10 ZWINT
